Paper: PMC8273913 (part 2 of 3)
Source: Rummagene, which extracts columns of genes from supplementary tables. Genes are given as human symbols even where the study used another organism, and not in the table's order.

Column: Data_Sheet_3.xlsx-Modules_with_High_Positive_Cor-E-GEOD-28735
Caption: filtered. Selected genes for all modules are provided in the first data sheet of **Supplementary Table 2**  Click here for additional data file
Genes (163): LOXL2 TMC7 COL10A1 SERPINB5 CD82 PLAU UNC5B LAMB3 CLIC1 KRT19 IFI27 PIAS3 ITGA2 MBOAT2 CACNB3 FXYD3 JRKL COL17A1 TBC1D2 ECT2 GJB2 S100A6 TRIP10 ITGA11 SULF1 P4HA1 JPT1 AHNAK2 ITGA3 PTTG1IP DNTTIP1 PI3 AP1S3 MYOF CAPN2 ADGRF1 PLPP4 ALDOA SDC1 PGM2L1 TRIM29 LAMC2 LGALS3 MTMR11 IL1RAP SMURF1 S100P KDM5B BCAS1 EZR GPRC5A LRRC8A VILL PCDH7 MSLN FN1 CD55 CEACAM1 SEMA7A SLC6A14 SFN S100A11 BCL2L1 LAMA3 NECTIN4 FGD6 ASAP2 SAMD9 OAS1 PYGB CENPF PLEK2 CSTB CEMIP ADAMTS12 SLC4A11 TRIM16 ITGB4 INPP4B CEACAM6 NQO1 ANXA2 MICAL2 SLC2A1 LEF1 WDFY1 H2BC21 PGK1 ANO1 NOX4 EPPK1 PRR5L B3GNT3 LY6E CDCP1 NET1 LPCAT2 SLC16A3 ANTXR1 CLTB EGLN3 ANXA10 EFNB2 ZDHHC3 H2BC5 MYEOV CEACAM5 AGR2 ANKRD22 POSTN SYTL2 H2AC6 CARD11 FBXO32 AMIGO2 CAPG CTNNA1 FLNB PLEC ECM1 MET SLPI ZNF185 MST1R ASPHD2 TNS4 PDLIM7 ERO1A APOL1 MMP11 NTM FERMT1 MLPH CD9 KCNN4 RUNX2 FAT1 CDH3 IGFBP3 SLC44A1 CAP1 HOXB3 MMP14 PRKCI RAC1 GAPDH INF2 BMAL2 TSPAN1 GAN ZDHHC7 GALE KCNK1 EFNA5 COL11A1 SGIP1 JUP GALNT5 TMPRSS4 HK2 PKM LPCAT4 S100A16

Column: Data_Sheet_3.xlsx-Modules_with_High_Positive_Cor-E-GEOD-41368
Caption: filtered. Selected genes for all modules are provided in the first data sheet of **Supplementary Table 2**  Click here for additional data file
Genes (2408): HTR2A TANK JPT1 PLEKHO1 TPI1 RHOH CNTRL CTSB LAPTM5 SLAMF8 TMC7 ANKRD22 DTL B4GALT1 MX2 SLC25A32 PDPN TFF3 EPHA4 PI4K2A PPIP5K1 GBP2 IL1A DNM1L MTHFD1L BTN2A2 ITGA8 FAP DDHD1 GPC6 TLR4 BIRC3 KCNT2 BHLHE40 TNFSF15 PTTG1 GFPT2 IL1R1 SVBP TRIM16 HTR2B GPR183 HIF1A CYP1B1 OSBPL10 VAV1 KLRB1 GXYLT2 BCL10 ALOX5AP MTA2 ITGB4 RYBP CD93 LEF1 CKAP2 DOCK5 WIPF1 MRPL42 STRN ANLN SKIL GPRC5A RASSF9 ITGAL OLFML2B SWAP70 MSN ATP2C1 TSPAN1 LRRFIP1 TFF2 PRCP SP100 CD80 STEAP1 CYB5R3 TNFRSF9 CHSY1 COL10A1 RBMS1 DAPP1 BMAL2 ACAP2 PRKG1 CAMK2N1 STX7 WDR82 SKAP2 TRIM31 ID2 VAMP3 CORO2A LILRB4 DOCK7 SCAMP2 TNFSF10 RASGRP1 HNRNPAB ENO1 FAM111B ZNF624 MID1 LRP12 MEF2A PATL1 SCIN MUCL3 PKD2 NEK6 PCNX4 SPIRE1 SFRP4 ARHGAP21 TEFM POGLUT3 INTS6L CNTLN MAPRE2 CTTN UBE2T GPX1 OSBPL3 KCTD10 DTHD1 SLC38A6 SLC61A1 ABCA1 STK38 GPR34 NAB1 NIPSNAP3A CXCL8 ZFC3H1 CPVL STK38L PDGFRB SFMBT2 XKR9 PTPRO GLB1 SLC30A7 AKIRIN2 FZD7 B3GNT5 CPED1 CCL18 BNIP3L LYN ENPP2 VWA5A RND3 B2M RCN1 ST3GAL5 PPFIA2 PRELP ARL13B CTSZ CNN1 H1-1 MARVELD1 HENMT1 CD300A EZR ERBIN CA13 FLOT2 SYTL2 ENPEP CD9 IL3RA PIGW MALL LYZ CTNNA1 MAF GNG12 MED15 NID2 RAC1 KCNK1 PAQR8 CALU INPP4B FBLN1 TMEM171 GZMK CKS2 AK4 GRAP CCR1 TASL UBE2L6 SERPING1 ANKRD29 FTL CCR6 NCEH1 JAML RASGEF1B CTHRC1 ST3GAL6 TOMM34 MS4A2 STX6 TNFRSF21 GEN1 CSTA CCDC80 NNMT LRRC8C FDCSP GPR82 CCR4 UCP2 ZC2HC1A MILR1 PODN RPGRIP1L IL16 MPDZ C1R SRGN ITGB5 CPNE8 MMD GLDN FCMR THSD7A POTEM NEK2 KITLG PPP2R2A MCUB CRYBG1 HS3ST3B1 AP2M1 PREX2 ARL6IP6 S100B LEMD1 C11orf24 PLEKHB2 RALA RHOA BIRC5 MICAL2 FAS TPP1 ABR CD1A TLN1 S100PBP GNPDA2 ARL4C GPR174 RFX5 CCL4 TGFBI EPS15 PXK MYO5A EXO1 EFR3A PNP SLC5A1 ECM2 PRRX1 IGH PLS3 DYNLT1 MTFR2 CD48 NABP1 PPDPF LGALS1 DYNLRB1 RPL39L ATAD5 TLCD3A CDCP1 PLA2R1 SP110 NOD1 NPL ECM1 DDX60L TMEM156 CNN2 EYA4 CASP3 DCLRE1B RAB11A CCL11 UCHL1 ASPH SGMS2 TLR5 CXCR4 SETX CLDN18 NDNF DNM3 KIF23 AKT3 ITPR3 ARHGAP25 BST1 PTPRB DSEL SNX10 RIPOR2 IGFBP4 IFIT3 RASSF8 TSPAN8 HTATIP2 SOD2 KRT8 CENPI BDH2 TRIM22 IRF9 EFL1 PLCG2 SH3BP5 ITGB3 SGIP1 SYK MAML2 EGFL6 PERP HAVCR2 RASSF5 MND1 MNDA MSL3 HMGN4 CLIC1 UBD ZNF701 PIAS3 ZNF155 NOP10 AP1S2 C3 C2 CYP2C18 CDC6 PTGER2 ZNF230 THBS1 ATP6V0D1 ZMAT3 CD109 ACSL4 STS DYNLT3 TAGLN CLSPN FAM114A1 TMEM200A HDX LCN2 AKAP11 CD44 TTC39B CDH2 BLVRA JUP NT5E GLI3 ABI3BP IL18R1 CLEC5A RASAL2 FIBIN TTLL4 ABCD2 PIK3CA IFNGR1 ZDHHC7 MCTP1 ACTR3 PIM2 PNPLA8 DIO2 CTTNBP2NL MYL9 CLMP CCL3 TNFSF4 SERPINH1 PCYT1A KIRREL1 RAD51AP1 KLF4 WWTR1 RAB32 PTPN12 GASK1B PTPRC BPNT1 TARP RNASEL SH3PXD2B TOP1 SH2D1A SZRD1 DNAJC15 SP140 GAS7 HDAC9 PDCD1LG2 AIF1 ARL4A ADAMTS12 IKZF1 DOK5 PRXL2C ANXA5 NT5C2 ZNF799 ITGAM PARPBP S100A4 ACACA SQLE FCGR2B FGD5 GNL2 EVI2A APOL6 DCK AMIGO2 ETS1 EEIG1 PLA2G7 FER COMP SYT11 MCL1 GJB2 FANCI CAPN2 NUAK1 CAMK4 APH1A TNC LMNB1 TRAM2 STIL ELOVL1 TSHZ2 RHOQ IKZF3 EREG TXLNB SLCO3A1 FGD6 PLEKHG1 PLAU MORF4L1 ANTXR1 LIF GALC CCRL2 MAT2B ITGA11 GPR18 TLR6 GAS2L3 YWHAH ELOVL5 ADCY3 FLI1 VCAN RAP2A SYNPO2 NCR3LG1 TFRC TAF1B LRRC32 ERI1 MAPKAPK2 MYL6 CDH5 GAPT COPS7B KLHL6 CHIC2 SAMD9L INPP5F IFI44L ANK2 LDHA PDE10A HTRA1 PHTF2 SLAMF1 DIPK1A FANCD2 MIER1 LPCAT4 B4GALT5 CCL5 ZNF385D SANBR FCHSD2 PILRA FBXO28 CMYA5 TMEM176B RASA3 C21orf91 LGALS3 HLA-DQA1 ADAM9 FEZ2 ZNF281 CARD16 CSGALNACT1 RBX1 STOM ATP6V1E1 CRISPLD2 PLS1 DDX60 ABCC3 CASP10 EMP1 FGL2 TENM3 TSPAN15 BTBD1 SLC15A3 LLPH ZNF730 SLC6A6 GRINA CASP8 FXYD3 GIMAP4 ARPC5 CD4 GJC1 CD74 APOBEC3C ADSS2 PDGFRA PRDM1 ALDH1B1 CD28 ADGRF5 CR2 KIAA0586 GMFB TCN1 CIP2A DOCK2 RARRES1 CNOT6 VGLL3 EIF4A3 MYO1D KIF20A ADGRL2 TMPRSS3 S100A16 GLIPR1 PLEK2 PCDH7 CCDC18 ATP6V1B2 ARHGEF6 MS4A4A DCP2 CDK2AP1 ECT2 SCD IFITM2 ADAM19 ABRACL ZNF521 CD200R1 KCND2 CDIN1 ERAP1 IFITM3 TNIK PPEF1 CSGALNACT2 MSMO1 GTSF1 BRCA2 ANOS1 SNRPF GPI TGFB3 ANKRD50 CD3D NCKAP1L CCL20 CSF1R FIRRM KATNAL1 HOXB2 GNAI1 ACTR6 SMAD2 KLK7 RPE EXOC1 FUCA1 PSME1 S100A14 RAC2 PI3 LPP SLMAP S100A2 CYFIP2 FYB1 PRICKLE2 MXRA5 HBEGF ESCO1 PROS1 GOLM1 VCL GRAMD2B IL1B LXN IL18 SEC61A2 PAQR3 DUSP6 TMEM50A TSC22D3 FAM151B RNF24 OLR1 SRPX2 PALLD APBB2 CAVIN1 DNMT1 CLEC14A TFAP2A ZNHIT6 SDCBP MTM1 MBOAT2 TGIF1 FGF1 SRI SEMA3A ZNF518B KLF12 ERV3-1 GEM C1QA TCF12 GNA13 CD83 CYBB KCNMB1 RAB22A DEGS1 HDGF SFT2D2 GADD45A TRAT1 CLTB TMEM47 FLNA COL3A1 UXS1 TAF1A IRF1 DUSP18 HMOX1 ZNF217 SLC25A44 BMP2K C1S MKI67 MMP7 PFKP FRYL DST SLFN12 SLC12A6 MRAS LIX1L TGFB1 DONSON PSMA4 NAV3 MORC3 RB1 MEF2C RSPO3 ARL6IP1 ZFP36 POSTN SUSD1 TNS4 LIMS1 DOCK4 RARB DACT1 ZNFX1 PTPRM CPAP ITGB2 FMN1 TAOK1 ACTR2 ST6GALNAC3 SLITRK4 EMP3 UBE2D1 EFTUD2 SELL RASGRF2 LYST ITGA3 CD40LG PIK3R1 FAT1 DYNC1I2 LAMP5 ALDH1A3 GPX2 TMTC3 IVNS1ABP RIMKLB NIN P2RY14 ZNF267 ADAM23 PSMB8 MAP4K4 LCP2 PLPP4 SAMD9 SMYD3 RUFY3 RAB3B UBE2K SPRY1 RTKN2 ANXA10 RAB31 AEBP1 ENO2 DCN NDUFB3 DRAM1 ZNF512 APH1B RC3H2 DOCK9 CYP2U1 REP15 NAMPT PECAM1 WBP1L PBDC1 C2CD3 CEMIP GNB4 PI4KA SLFN13 MED27 TRIM59 CNN3 ATP13A3 C1QTNF7 RGS1 ZYX RESF1 GPSM2 ZFYVE16 SPON1 KPNA2 ACSL1 CAPNS1 PDE4DIP TOX3 HDGFL3 IRAK3 PAPPA SNAPC1 TMEM123 PLEKHH2 TBXAS1 GCNT1 FRRS1 SSB CGAS PABIR3 MAP4 C3orf38 PCNX1 KRAS SLC26A2 ATP6V0C MYL12B DEPTOR S100A13 PZP CYSLTR1 TUBA1A NEDD9 KIF20B GREM1 PLOD1 SPTLC2 CCN4 VCAM1 MGP CNRIP1 TSPAN5 LRP1 SLC26A9 RAD18 TBL1XR1 TMSB10 BLM PLN F2R LAMC1 RNF168 SAMD8 FCER1G TAF13 GCNT3 REL PCOLCE APAF1 SFRP2 HK1 RAB12 SCIMP PLXDC1 P2RY13 NTM ANXA1 SUB1 LY86 HLA-DOA RILPL2 SLC39A10 KBTBD2 AP3M2 NET1 LPXN OLFML1 GM2A ELF4 ESM1 TLR2 MSR1 CDKN3 COL1A2 TBC1D9 SLIT2 UVRAG SH3BGRL3 ATP2B4 F3 MIS18BP1 HMGB2 LRRN1 PTBP3 NAV1 NREP SLC35B4 CRTC3 ILK SLC9A6 ACTB ATXN1 APOBEC3D RNF149 P3H1 FPR1 LRRC31 SPTBN1 TNFRSF1A PEAK1 ANP32E ADAM22 GPR87 LBH CXCL14 CD55 TLR8 VSNL1 ELAPOR2 SNX27 CR1 LAP3 PTPRJ ACTG1 NRG3 PTGS2 HLA-DPA1 TSC22D1 KBTBD8 INPP4A BRWD3 CD53 SSH2 ATP10D TRAK1 UPP1 ITGB1 ZNF284 LPAR6 NDE1 CD14 CD58 ATP6V0A1 ZBTB34 RAP1A PLK4 NXPE3 ARPC3 SPECC1 HPGDS CRY1 CASP5 PNMA1 JCHAIN OAT ADAR SLC7A7 DKK3 GLCCI1 C1orf162 CTSH KCNA3 FLVCR2 MCM6 CXCL16 SH3BGRL TIMP3 EIF2AK2 SAT1 CD47 EDIL3 CFB DOCK8 CRIP1 FOLR2 RALGPS2 CENPU CMIP CH25H PSAP PTAFR AHNAK NMI RHOG SPART CEP170 ASAP1 ERG SH3D19 CLIP3 EMB EFCAB13 RCC2 CTSD FAR2 CEP128 HLA-DQB1 IFIT2 ADAMTS5 SESN3 MYADM CHMP1B NEIL3 HMMR MYOF RECQL ABCC5 NLGN4X SLC46A3 LSAMP BTN3A1 LHFPL2 BEND6 CRTAP CERS6 CYRIB PPT1 IL1RAP PAK2 KLRC4-KLRK1 MEDAG KMO ARF3 CTSO LGALS4 PLCL1 PSMD10 DR1 OSTF1 RGS5 TPX2 AFAP1 ACOT9 CD248 NCK1 IDS MAP7D3 DPYSL3 SACS CD34 PELI1 NUP58 WASF2 MYO9B TRIM21 ASPM PRTG GLRX ABHD3 ARHGAP1 BLZF1 ANXA3 CNTN4 GIMAP2 SCN2A CLEC7A LACC1 ADAMTS6 KCTD13 FLOT1 FNBP1 SNRPD1 ZDHHC20 PON2 PFN1 TNFSF8 IDH1 RAB34 PLXNC1 CD226 SKA2 FKBP7 WFDC2 FILIP1 APBB1IP WDHD1 GATA3 JMJD1C TMEM63B COL5A2 DPY19L1 ABCC1 TCF21 TRERF1 GAB3 CTSK SMC2 PRKCH PARP8 FERMT2 TNFAIP8 CHML GLT8D2 CXCL9 FERRY3 TSPAN18 HLA-DMB ALAS1 PTPRG CEP135 ADGRL4 ITGBL1 PLA2G2A L3MBTL3 IGSF6 MMP14 ELMO1 CCDC3 GRN GNPDA1 DMXL2 MASTL CTSS GPR65 CYP2C19 MACF1 EFEMP1 CCNB2 CLCN5 LAMP3 ERAP2 M6PR APOD PFDN4 GSS TES TIGAR HAVCR1 HERC6 SPAG5 CD274 CCL19 TDO2 SLC25A24 ABCB1 ATP6AP2 PDLIM1 TMEM154 CTLA4 PYHIN1 TRIM38 FCGR2A SPRY4 CD69 CC2D2B UBE2Z ZFHX4 GNAL LRRC49 ELOVL6 G3BP1 NUP205 TACSTD2 ACTG2 HAS2 CD3G NUP107 TEX10 EIF4G3 PDE1A CENPW ZNF438 STEAP1B RRAGC HLA-DQB2 P2RY10 VSTM4 AP1S3 HCST VSIG1 ITGB6 MED1 ATF7 TRIP10 MYO1F ADAMDEC1 PSMB9 IFI16 LAMA2 CD86 SLC9A9 NFE2L2 QKI CDH17 TGFB2 LRP10 APLP2 TLR1 LIPH SEMA4D HGF MITF PDE4B IFNG CD180 TUBB RIPK2 RGL1 GRAMD1B ERO1A HLA-DMA PLSCR1 CORIN ALDOC SLC20A1 RPS6KA3 SGO1 PDLIM7 STAT3 MYBL1 PRKD1 CD52 NRP2 TANC2 DENND6A ACER3 SAMHD1 PGRMC1 TCF4 C18orf54 NUF2 MYO1E CORO1C LNPK SGCD HOOK3 CXCR6 ARHGDIB CCDC92 SNX29 LEO1 SH3PXD2A AUTS2 FNDC1 ITGA2 ST6GALNAC5 B3GALT2 MOCOS CCDC102B PRDX1 GNB1 HERC4 SLC16A4 SORL1 CDH13 STAC CLEC4A SELENOW TLR10 NAGA WDR47 HCCS PLAUR NRK KIF4A SERINC2 PIGR LMCD1 PLXNB2 ENOX1 CXCL10 MR1 DBN1 CCDC88A GGTA1 SERTAD4 ADAP2 CEACAM1 CDC14A ACSL5 TFEC NPAT OGFOD1 PDGFRL ITGA4 LAMA4 PARP9 CLCN4 ITGAX FERMT3 ENC1 MACROH2A1 ADAMTS2 KERA AGFG1 EFEMP2 REEP3 SMAGP ZNF860 LRCH2 CACNA2D1 PDGFC ZDHHC3 PIGF HTRA4 HCLS1 OXCT1 LYAR CD84 CYB5R2 GMFG RIT1 RACGAP1 ETV1 LMNA COLEC12 PLXDC2 TMEM184B GLCE TRIB2 NAP1L3 LAYN CD68 IL10RA HEXA POPDC1 CCR7 PMP22 RELL1 ZC3HAV1 VSIG4 RBMS2 SGPL1 TMTC2 MRC1 ITPR1 EFNA5 CLIP4 MPZL1 MOB1A GSDME SSPN ABCC4 RGS13 CST1 JAK2 AGR3 ENTPD1 CMTM7 LACTB ALPK2 CHSY3 PDLIM3 RSAD2 PRICKLE1 MAPK14 OSBPL11 TMEM87A NPC1 SNTB2 MOXD1 RHOC LHFPL6 CYBRD1 OSTM1 PLAAT4 ATP11C COL4A2 NEDD4 SLC16A14 PIEZO2 SCPEP1 STK4 CLEC1A C1QC S1PR1 TXNDC9 SLC35A5 POPDC2 CXCL13 CCNK KIF15 DMBT1 TNIP3 PXDC1 S100A10 DIPK2A FAM20A TBC1D2B GALNT10 YWHAB TMEM87B BLTP3B LGMN USH1C CCP110 IFIH1 ABCG2 EPB41L3 BICD1 MAD2L1 LIMA1 LST1 CAV1 CD96 TPK1 SCEL MLKL HELB KIF14 RTL8C ELK3 CERS5 GAB2 ROBO1 E2F3 CYP2C9 IRF2 FERMT1 WNT2 BTN3A3 DCLK1 HOXA4 GBP4 KLHL3 AP2B1 RMC1 AP4E1 RNASE6 CCL21 STING1 MX1 UBA3 OMD SMURF2 LGALS3BP IL2RA COL6A3 BRCA1 TYRP1 IL7R ANXA2 NFYB MTF1 PPARD RHBDL2 SLIT3 PSMD1 PTGR1 SIPA1L1 EFNB2 BZW1 LDB1 RIGI TRANK1 TAGLN2 BACE2 KIFBP ANGPTL2 MYL12A PIK3IP1 FHL2 BGN SMOC2 CSTB NQO1 STYK1 OCIAD2 SIRPG SELPLG SLFN11 PDE4D NOX4 EXOC5 CDK17 NECAP2 RALB LY96 NEXN MIMS1 MPHOSPH6 ARAP2 CDH6 ANXA6 STX2 P4HA1 CAP2 PYGL KDM5B TSPAN11 TAS2R20 IKBIP IGFBP5 ATP1B3 IFITM1 UBA1 GLIPR2 KLHL2 RAPH1 RAB5C ARMC9 CFHR1 TM4SF1 DPYD CYP27A1 FKBP10 GNPTAB XYLT1 SPOCK1 SPRTN OLFML3 TNFRSF17 ATP6V0D2 PLGRKT ATP7A TIMP1 ADGRF1 IRF8 BCL2A1 ETV6 IAH1 THBS2 SLC15A4 BCAS1 SEMA3C CLEC12A PGK1 EEIG2 DUOX2 GPX8 SMC4 MFGE8 MGST3 RNF213 ISLR ARL8A A2M ELOVL4 ATL1 KNL1 VNN1 MST1R ARHGAP42 BTN2A1 STARD3NL FAM171B SPRED1 STAT4 PROCR PKM MET MFAP3 FSTL3 EMP2 RBMS3 FEZ1 RAB23 RAB7A CAMSAP2 SPSB1 CAPZA1 PTPN13 FGFBP1 IFNAR2 GBP3 TMEM100 ALPK1 SLC9B2 TCEAL9 GPR141 DCBLD2 GSTP1 CAMK2D ATP11A AMPD3 GPCPD1 GAP43 NCF4 ARPC2 CFAP54 CSF2RA MAL2 ARHGAP20 PIK3CG AVPR1A CCDC68 TMEM204 MAPK1IP1L CHST11 EFCAB14 PHLDA1 MLLT3 PRG4 STAT2 CXCL5 PARVG EIF5A2 MAP1B NEK7 ENDOD1 CSNK1A1 DCBLD1 SNRPG SPTSSA GOLIM4 MMP16 GABBR1 CHEK1 CLEC4D PARP4 CEACAM6 ADTRP SULF2 SLC1A3 RGS7BP FMNL2 PHF20 SERPINB2 CRLF3 CYYR1 UBA6 TAGAP GREB1L RAB8B KCNJ2 AOAH MCU MOSPD2 TAPBP KIF13B PTGFRN MMP12 BRMS1L ST6GAL1 KLRD1 CXCL1 PLOD2 TESPA1 CHN1 TSHZ3 NFE2L1 DNA2 MRPL15 DRC9 MFSD1 MYH10 CAP1 WDFY1 ITGB1BP1 ABL1 SNX9 GNAQ PARP14 ROCK1 SLCO2B1 BTN3A2 DEPDC1B SIRAL1 SCRG1 FN1 CNIH4 ENG CYTH3 NFKB1 RLIM CD38 LPCAT2 IL2RG KLHL5 TEK ZEB1 AXL TACC3 ITGA5 PLEKHA2 NPR2 CKAP2L CSRNP2 HACD4 STX4 SMC6 BASP1 CASP1 DHRS9 PPARG GJA1 MYLK PTPN1 ACTA2 SERPINB9 SH3KBP1 EPS8 LAMA3 PIP4K2A CENPE CPM MXD1 CLDND1 BTLA ICAM1 TPRG1 RLF ZNF83 CEP55 TIMP2 APLNR SLC44A2 ARFIP1 HIP1 IGFBP7 SVIL VIM CEMIP2 MAFB ADAMTS9 COL12A1 NIP7 PTTG1IP EGLN3 LAMC2 CLEC2D SLPI RRM2 ABCB4 H2BC21 BBS7 CRTAM STEAP2 S100A11 CDH11 TNFRSF11B MMP13 TFPI LRCH1 CYRIA FCHO2 EIF4E2 SAMSN1 PRR11 CTNNB1 SLC4A7 IL13RA1 PGD MSRB3 TPST1 RUBCNL YWHAZ TNFAIP6 PRNP GPNMB PYGO1 SLC6A14 CPPED1 PTPRR DGKH SEC23A CLEC2B SLC22A3 RTP4 TAOK3 DGKA FAM111A GDI1 CLEC6A MMP1 MGLL GRK5 PTGS1 CDH3 OGDH CAVIN4 CARD6 PITPNA SLC2A1 TRPS1 RASSF2 GABRP SERPINE1 FXYD5 CYB5R4 MBOAT1 SACK1B SERTAD2 CLIC2 DDR2 MMP2 SRPX LNPEP LUZP1 HLA-DPB1 PTPN22 PCDH18 CD3E DNAJC18 IFI6 ASPN IL6ST SHISA5 FGFR1OP2 CD22 KLRG1 CCL13 SMAP2 INHBA VEGFC FMOD CP CALCRL FRZB KIF18A MYH9 THY1 FAT4 ANKRD44 KNTC1 RGS18 S100Z MBNL1 RBFOX2 VNN2 CNTN1 MPZL2 CST2 NRG1 PRKCB FYN ARMH4 ATP8B4 IL1R2 AKAP12 AQP9 CCNA2 PRR16 SULF1 HPGD ASAP2 EGR2 BTK HVCN1 SELE SNCA CEACAM5 C5orf15 EPSTI1 FAABTP ST8SIA4 TMOD3 METTL4 CBFB LOX GSAP ACTN4 ATP2B1 KLF7 STAT1 GNG2 ABCC9 PPP3CA MITD1 MFAP5 CTSA DUSP11 SPDL1 YAP1 CD2 PMEPA1 TIAM1 ZEB2 HOPX SLC2A3 ARHGAP9 TMC5 MTMR11 NID1 ADAM28 AGMO CALHM5 ANGPT2 PTPN9 LIPG MYB NCF2 JAM3 FANCM SLFN5 WNK1 MS4A6A MTMR2 UHMK1 JKAMP ZNF143 CCDC14 ZNF597 FRMD4B LRP8 MB21D2 MME TNFAIP3 ICOS ADAM10 DSG3 MMP10 ARL6IP5 BAG2 RGS10 BUB1 SPARCL1 SLC44A1 ARHGAP30 MAP3K20 FRMD6 EPB41L2 KCNK2 F5 DNAJC5B CD37 SLC25A12 SPATS2L KIT ARPC1B S100A6 TMEM86A NAAA UBE2E2 CNEP1R1 COL1A1 ARHGAP15 N4BP1 HTRA3 CFI CD200 ZBTB1 FKBP14 ARID5B BNIP2 MYO9A ALDH2 TGM2 UACA SULT1B1 DKK2 SGCB PYGB INPP5D MFAP4 RNF19B PPP2R3C PSTPIP2 MAP4K5 PREX1 SOCS5 ZNF45 CTSL TRIO CAPG GLA DESI2 KPNA3 FKBP15 ACSL3 CRISPLD1 PSMB3 SACK1D ETNK1 LEPROTL1 RCBTB2 PLCB4 ADAM12 USP11 GNS SLC16A1 TBK1 SLC9A2 CAPZB AHR PCSK5 POFUT4 RHOJ IFI44 IL7 ALDOA FGF7 RNF145 DNAJB6 CFHR3 SERPINF1 DOCK11 TMPRSS4 PFKM HILPDA LPCAT1 TGFBR2 RFTN1 HMCN1 TRAF3IP3 TP53BP2 P4HA3 GABPB1 TM2D2 FILIP1L AKR1B10 HSD11B1 C1orf54 ETS2 FCGR3A PLAT PANK2 HOXB3 THEMIS MDFIC XRCC4 CPEB2 XAF1 SIDT1 RNF111 PEA15 TPM2 DENND3 SGPP2 IFNK ITK TEC CACNA1C PNMA2 HOXA2 HEATR5A LCP1 SLC16A6 TRPC1 AHNAK2 FPR2 MTBP BMPR2 ABL2 PIP4P2 AIM2 HK2 LMO7 IDO1 POGLUT2 TOP2A IFI35 SFN PFKFB3 C4BPB UGCG PGM2L1 APOC1 MYD88 IGF1 ITGA9 SELP SERPINA1 MAPRE1 PLEK BHLHE41 SERPINB5 ARRB2 ZNF484 NPR3 RECK APOL1 LIN7A ITSN1 SNAI2 NR2F2 CBLB ZNF211 GALNT5 DKK1 IRF4 KRT19 SNAP23 USB1 EPHA3 DLGAP5 SLC24A3 OAS2 CC2D2A OSBPL8 COPS8 LTBP2 NFKBIA ATP2A2 F2RL2 CAVIN3 GPX4 STK10 GPR21 TMEM45B COL11A1 HLA-F BAMBI SLC9A1 MUC13 ANKH NCAM2 DSC2 OXSR1 IGFBP3 ATP8B2 PTPN14 TGFBR1 DIXDC1 ADGRG6 PLP2 PXDN GDPD3 SIPA1L2 CYTIP CEP97 COLGALT1 INTS2 TOX KIF11 TREM2 OPN3 ANTXR2 ITGAV LDB2 HAUS6 GPR137B TWSG1 BORA GLMP GRB2 OAS1 EVI2B COL4A1 FAM135A PARP15 LAMB3 ADAMTSL1 PRRG1 MELK TREM1 PTGDR LGR5 NALCN STAP1 MPEG1 MICU1 DNAJC13 F13A1 DAZAP2 ZNF81 EPHX4 ALOX5 GAPDH ZFPM2 CD163 NUSAP1 KCTD20 CALM2 CDC7 MUC17 TM6SF1 RNF144B KIAA1217 STARD5 FAM180A SOCS4 GZMA IFIT1 PIP5K1A PTPRE TSLIG3A COL8A1 ADGRE3 SGTB FBXO32 TMEM71 IFI27 ADAM17 CD163L1 HEPH SLC8A1 CAST CDCA7 SLC17A5 CNPY4 AREG SLC71A2 MALT1 TIAM2 PPFIBP1 MATN3 BCL2L1 IFNGR2 GIMAP7 DPP4 NRBF2 GPAT3 UBAP2L OTUD6B STK26 FBN1 PRKD3 CTSE KLHL20 ALG13 LTBP1 KLHL4 SAMD3 MAP3K8 IMPA1 DCSTAMP APOBEC3G PCLAF TMTC1 EDNRA TCF7L2 TXN FMO3 IQGAP1 CYTH1 IGF2BP2 PCDHB10 KRT17 NDC80 RUNX1 ZNF462 TRIP12 FPR3 IFI30 ZWILCH C1GALT1 TMEM43 LAMB1 TLR7 SLC7A6 RTN1 DTX3L SDR16C5 FMNL3 HOXB6 C4A YEATS2 TUBA1B DHCR24 PRKCI MARK1 MYH11 PSMC4 MMP19 ADGRE2 SMS ZNF260 EPS8L3 TPM4 FKBP1A DSE NFIX PRSS23 SERTAD3 ARL15 KLK6 HSPB6 SERPINB8 ANO1 TRAF3 WARS1 BROX KDM1B GPR171 STAT6 CDC27 RGS4 SLC12A2 RASGRP3 KYNU PHACTR2 DIAPH2 LITAF CENPF TUBA1C PTPN6 TXNRD1 CHI3L1 ORMDL2 DOCK10 MLLT11 SLC36A1 ARHGAP26 SKAP1 LAX1 HNMT CMKLR1 SPARC SLA ABCA12 C3AR1 GBP5 SRGAP2 CFH CFL1 ODF2L SPATS2 MINDY2 C1QB VAT1 CLIC4 CSRP1 NCAPG OSMR RP2 PSMC2 FABP3 ATP10A NFATC2 ADA2 GNA14 FAM177B LUM RAI14 SLC40A1 HECW2 ACTN1 CASK SESTD1 CARD11 TRIM29 CMTM6 TSPAN3 DPYSL2 C1D HOMER1 JRKL PLAC8 TRIM14 MSC CBL SNRNP27 ID3 FADS2 RAP1B PTGIS BIN2 DLC1 FUT8 TBCB TYROBP ZNF532 CTSC TMX3 PLA2G4A PRRC2C CXorf65 ADAMTS3 SLAMF6 BMP6 CTPS1 ACVR1 ZG16B BST2 TRAPPC1 STK17B ABLIM3 PLIN2 SVEP1 SPTAN1 OGFRL1 PGM2 QTMAN CREB5 SYTL3 IFNE GTF2H3 SHCBP1 SERPINE2 H1-3 BLOC1S2 CFAP20 S100P CCL22 RUNX2 ZNF528 TMEM255A BNC2 PANX1 ARHGAP31 TFDP1 CHD1L SLAMF7 SNX6 USP4 UBASH3B GSKIP RUNX1T1 TFF1 KRT7 GNA15 BAZ1A BCAR3 RBM8A NPLOC4 PI15 XPO1 TLE4 DAB2 TIGD2 MS4A1 ATXN7L1 LAIR1 BANK1 FJX1 PMAIP1 TNFRSF10D CD1C PSEN1 BRIP1 ABI2 DHFR CALD1 HELLS GNAI2 XPO6 EVA1C PIGS LMOD1 THEMIS2 KRT23 CDC42SE1 TNFSF13B RASA2 LAD1 CENPK CELF2 HEG1 TMEM176A WDR1 PDCL3 LPAR1 HLA-DOB

Column: Data_Sheet_3.xlsx-Modules_with_High_Positive_Cor-E-GEOD-62452
Caption: filtered. Selected genes for all modules are provided in the first data sheet of **Supplementary Table 2**  Click here for additional data file
Genes (18): ITGB4 CTSE TRIM29 SLC6A14 KRT19 LAMC2 NET1 CDH3 CEACAM5 GALNT5 MST1R TSPAN1 MLPH ITGA2 TMPRSS4 ITGA3 COL17A1 LAMB3

Column: Data_Sheet_3.xlsx-Modules_with_High_Positive_Cor-GSE119794
Caption: filtered. Selected genes for all modules are provided in the first data sheet of **Supplementary Table 2**  Click here for additional data file
Genes (52): CNNM4 TMC5 CEACAM1 BLACAT1 CTSE S100A16 ARHGEF16 SRC CAPN8 TSPAN1 CKMT1A ESPN SLC35A2 ITGB4 LAMB3 SACK1A EVPL EPS8L3 ABHD17C TJP3 WFDC2 GPRC5A ALDH3B1 PERM1 RNF128 DNAH17 MALL DOK4 INHBA IGSF9 ALKAL1 SDCBP2 CGN CA13 QSOX1 SLC44A4 SLC11A1 ADGRF1 BAIAP2L1 PLEKHN1 PKM FGD6 GGN PHLDA2 RAB25 ESM1 TUFT1 NDNF CRYBG2 GRTP1 FBP1 ADAM8

Column: Data_Sheet_3.xlsx-Modules_with_High_Negative_Cor-E-MTAB-3494
Caption: filtered. Selected genes for all modules are provided in the first data sheet of **Supplementary Table 2**  Click here for additional data file
Genes (298): TEX11 ALDH1A1 SLC41A1 LEFTY1 AKAP7 PDK4 KCTD16 IGFBP2 ADHFE1 SYCN LIFR FAM47E ALKAL2 FUT1 ERP27 DIRAS3 CNKSR3 GKAP1 CPEB3 GP2 CHDH HERPUD1 FZD3 TRHDE AMY2B KCNAB1 PSAT1 ERBB4 RBPJL SLC16A10 FGFR2 AMY2A TTN ACSS1 CCDC141 ENTREP2 HOMER2 ANKEF1 FUT9 EPHX1 GSTA1 SNTB1 CFAP70 GRB14 SPX CLDN3 NUCB2 CRAT KLHL13 CPA1 CTRL FAM174B PTPRN2 F8 RAB3D ACAT1 VTCN1 ECI2 GCAT ANGEL1 NUPR1 C1orf115 GATM SCN9A TIFA ELAPOR1 CBFA2T3 P4HB CELA3B MT1H EPHX2 PAIP2B PRLR SLC3A1 CLPS PELI2 PPP1R36 SLC4A4 CMTM8 BACE1 EPCIP SEL1L SLC43A1 DTNA GLS2 SPINK1 DHRS12 TMEM125 BRSK2 REG1B SFRP5 MCOLN3 HPN SIGLEC11 CEL VEPH1 SLC17A4 RAP1GAP SSR4 A1CF KLB PHYHIPL BEX5 BNIP3 NPHS1 IQGAP2 TLCD4 CELA2A CTNND2 SERPINA6 BCAT1 PLAAT5 CYS1 PTF1A TPST2 PNLIPRP1 FBXW12 C6 AMY1B PEX5L F11 PBLD SERPINI2 C2CD4B XBP1 ANKRD62 ECHDC3 ATP4A FGL1 MSRB1 PDIA2 CHRNB1 REG3G PROX1 STXBP6 SEC11C PRDX4 SARDH MT1F KLF15 ZNF843 NR5A2 CHRM3 FAM13A KIF1A RIMS1 WNK2 SLC16A12 IAPP TC2N PLA2G1B SLC25A45 FBXO2 PM20D1 RPH3AL IMPA2 SLC39A5 CXCL12 AZGP1 PRSS2 PRSS1 ABAT ZDBF2 SCTR REEP1 BHLHA15 PSMD6 SERP1 CFTR MYCL MYRIP NRCAM NIBAN1 ADGRV1 TENT5C AMBP PIGP SIDT2 TMEM97 SERPINA5 CFAP91 FXYD2 SLC30A2 SDK1 CLU AQP12B NEDD4L ALB ACACB MKNK1 CUZD1 KCNJ5 DPEP1 KLK1 ACSM3 MAT1A AKAP19 ACADL EGF CTRC LMO3 KIF12 DCDC2 GPHA2 DPP10 RGN KCNJ16 ADIPOQ COCH REG1A PIWIL2 CECR2 NRG4 RAMP1 GATA4 GC PLA2G12A C5 ESRRG CAMK2N2 CSMD3 VTN PHYHD1 C1orf210 ERO1B SLC39A14 COBLL1 NPY1R DDC TCEA3 METAP1D GLP1R TMT1A CTRB1 TTYH1 SERPINA4 UNC79 FKBP11 FOXP2 FBXO25 STOX2 ADCY1 GRPR RYR2 AQP1 AKAP3 ARSL GNMT UGT2A3 IFT20 CELA2B GPT2 NOS1 AQP8 CYB5A PDCD4 COQ8A PNLIPRP2 GAMT KCNK3 LRIG1 ANO5 LONRF2 PRSS3 CTRB2 P2RX1 FAM3B SLC39A8 PEX11A RORC PKHD1 SIM1 FLRT2 RCAN3 ANPEP CELA3A IL22RA1 GUCA1C SEMA6D AMIGO1 PNLIP CPA2 SMPDL3B MT1G IRAK1BP1 PAK3 RNF186 CPB1 LGALS2 AOX1 CCDC110 SCGN SLC1A2 NTRK2 KIRREL2 TMEM52 MLYCD EPB41L4B

Column: Data_Sheet_3.xlsx-Modules_with_High_Negative_Cor-E-GEOD-15471
Caption: filtered. Selected genes for all modules are provided in the first data sheet of **Supplementary Table 2**  Click here for additional data file
Genes (520): FGF11 UBAP1L CCDC85B IRF4 VCX2 TSPY1 DOC2B FCN2 LDB3 ZFTRAF1 EPN1 CDH15 SLC39A5 ADD2 JPH2 GRPR CYB561D2 SEMA6C LIPE DUSP21 LRRC74A GFER SCN4A SSX3 C19orf73 TP53TG5 CXCR3 STAC2 TERT TRPM5 CNTFR GPR62 DOHH LMF1 VSX1 ENOX2 EZH1 DLL4 AKT2 ACSS1 CEMP1 SOX1 DIPK2B WDTC1 FRMPD1 AHSP ADAMTS7 CFAP410 CYP4A11 AARS2 CCDC182 EXOC3L1 GALR3 SH3GLB2 HIPK2 ATP1B2 TAF10 VPS53 ZNF3 CHDH C10orf67 MAPK8IP2 PACSIN1 C1orf94 DEFB118 PAX9 KDM4B RAX PGPEP1 OSGIN1 ZSCAN10 TTC38 SPINK2 P2RX2 RILP PRR35 TACR1 LHX6 PDE3B PPP3CC CROCC SH2D6 DLX1 RHD LIMD1 PRDM15 BMP3 LTBR CAV3 FSCN3 CDC5L RABEP2 NPBWR1 ATP2A3 MMAB TPD52L3 GATA4 ALKBH7 SLC25A34 CDC42BPG S1PR5 DCST1 FAM171A2 APBA1 GPT ZNF784 TLX2 DRP2 CCDC61 FAAP20 TMEM106A SLC9A3 ATP2B2 DSCAM MEX3A FEM1A GJD3 SNCG SEC14L5 TZMP1 OSBP2 MAP6D1 NCR1 C21orf58 ZC4H2 BPIFA3 DNAJC4 SLC26A1 TTC36 SPDEF NIPAL4 TONSL FBXO24 PNMA3 KIR2DS5 POU2F2 LFNG TAL2 GPRC5D BMP7 MGAT5 PYY CASZ1 C10orf62 ITGA2B BTNL9 GLTPD2 FZD9 PXMP2 CA7 AIRE VIPR2 EIF3B SLC6A17 ZNF414 BCL2L10 TRPV3 IL33R MLYCD LMTK1 CFAP276 NRG1 DPF1 DIRAS1 MTSS1 YBX3 ABHD16B PLAAT5 PYM1 KLF14 UBE2J1 CAMK2A TMEM108 VPS51 ZNF837 ADAM11 TRH RTBDN ART1 ZNHIT2 GHRHR HFE STKLD1 ASPNAT TMEM190 IL11RA ATP5F1A SCN10A TKTL1 GJD4 SARDH GSK3A VWA5B2 GRIP2 C6orf52 VSTM4 DDX54 BRSK2 H1-3 TMEM132A SH3BP1 PHF7 BTD PFKFB1 AMN SMPD1 CDH24 ZFPM1 PRLR TMPRSS6 MFNG AFF3 CHST3 WDR27 ST3GAL2 COL26A1 SYT2 HPSE2 PANX2 IRF2BP2 MAG ETV2 DNASE1 UFSP1 DCLK2 PKNOX2 PAX5 SIDT2 PAX3 FKBP11 DUSP1 CBFA2T3 OBSL1 SMYD1 NPPA NACC1 SDK2 PTPN5 EPHX1 HIC2 ST6GALNAC4 NMNAT3 TBC1D21 RET TRARG1 RNF208 GNG3 PDK2 NKX1-1 DDO SLC28A1 NCR3 CDC34 HTR1D HAP1 MRTFA LPAR3 ATOH1 NPAS3 KIF25 IGDCC3 FGF17 GTPBP1 NRL KLK13 OR1D2 INSL3 DIPK1B AGFG2 SLC6A2 CRHR1 PDCD1 KIR2DL2 CLP1 SLC5A11 ALDH6A1 SRC TENT5C FKBP3 PKLR MPIG6B SPATA31F3 HSPD1 CRNN SLC6A13 MAPT TRIM8 COQ8A SCAMP5 CRYBG2 EPO FAM181B MYOM2 SFTPC C1orf105 P2RX1 BPIFB2 RPLP1 AMHR2 BRPF3 LRFN1 CHEK1 SUFU MYBPC2 INPP5J ASIC4 GRAP2 MIB2 PWP2 PRDM14 PUM2 AMZ1 SLC22A23 ZNF747 SCYL1 KCNG1 NTPCR GFI1 PGLYRP1 CBARP ABTB2 MLX DNPH1 REM1 MYBPC3 TNFRSF13C TRHDE APOBEC3F IL12RB1 AFAP1L1 LTBP4 ANKRD9 C20orf144 FOXP3 CACNA1S OPRL1 SIGLEC11 SFT2D3 SBF1 LCN10 MAPK15 C22orf31 WNT8B ADRA1D FGFR2 FBP2 RASGRF1 CNR2 KLHL31 EPHA8 POFUT2 ZNF775 TUBGCP4 LRRC71 TACR2 GPR27 TMEM114 USH1G FHAD1 MYL10 SLC22A7 GABRA1 PGM5 REPIN1 NR6A1 MYL7 PADI4 SFXN2 HIF3A GGN ATP1A3 QPRT IFNLR1 ZCCHC3 MYOD1 NAT16 USP2 ZBTB7B KLK12 ECI2 RNFT2 CNKSR3 TAF6L MAP2K7 BBIP1 CPNE6 SLC7A1 NOX5 DNAH10 KLHDC4 H1-7 TRIM25 ELAC1 LIM2 NLGN3 FSHB WNT6 MTHFR KDM8 MARS2 TMEM177 CHAD KAZN CDKN2D CCDC60 AIFM3 AMBN FBLL1 WFDC8 RHBDD1 CCDC87 APOM CIB2 GRIN1 MYO16 NADK2 ARSF ANKRD11 LRCH4 GSTCD DERL3 TMEM198 MVK TPPP POLRMT HIP1R KRTAP13-1 CCDC116 DBH EXOC3L4 ODF4 GSTA3 IL17RC NCKIPSD CSF3 GPR162 FAM43A PTCRA SLC9A5 LMX1B MPV17L SEZ6 ACAT1 DUSP16 NEU3 GP9 NANOS3 KIF5A RAB4B GLP1R PPP2R5A ADAMTS17 ACO1 KLF13 FATE1 PTK2B SLC25A45 PXMP4 RPL10L KMT2B RPL18 ZNF598 GPR135 HAAO MYRIP ANGPTL6 ATN1 HCN1 CALML3 CEP250 ROPN1L DNM2 NPRL3 KCNK10 CDH22 MPND POU6F1 ADRA2B ATP9B NRG2 GIGYF1 SPNS3 CDC42EP4 EEF1A1 BRME1 PRADC1 NDOR1 PWWP2B RASGRP2 TP53INP1 HBQ1 TGM5 FGF6 SHISA7 NDRG2 SIX1 POM121L12 HMX1 CACNA1F PPP1R3F AMER1 HEXD ATP8A1 MYLIP DHDH KRT72 PRDM8 OR10J1 PDE6G CCDC69 GPHB5 TNPO2 PTGER4 TMEM25 TBCD SEMA6A PLEKHG5 CCDC154 IDUA KRT4
